Paper: PMC8004231
Gene lists read by software from the paper's tables and supplementary files (Rummagene). Names were converted to human gene symbols, whatever the organism studied; row order is not kept.

Column: biomedicines-09-00321.nxml--Target_Gene
Caption: the serum of MUO versus MHO subjects (Figure 1; (dark dots) p-value < 0.05). **Table 2**  Top 5 up- and downregulated miRNAs in MUO vs. MHO subjectsPOU3F1PPARA *OR11A1CDK6 *PEBP1TFRCBOKSTAT3 *CRK *WNK2
Genes (6): BOK, OR11A1, PEBP1, POU3F1, TFRC, WNK2
